Gene lists read by software from the paper's tables and supplementary files (Rummagene). Names were converted to human gene symbols, whatever the organism studied; row order is not kept.

Genes (68): ACE, ACE2, ACY1, ALB, ALDH2, ALDOB, ALPP, AMY2A, ANPEP, ANXA2, ASAH2, BDH2, CALR, CAT, CELA1, CELA2A, CELA3B, CHIA, CPA1, CPA2, CPA5, CTRB2, CTRC, CTRL, CTSD, CUZD1, CYB5A, EEF2, EIF6, ENO1, FABP1, FABP2, FCGBP, GDI2, GOT1, GOT2, GPI, GSR, GSTA3, GSTM2, GSTO1, GZMA, HPGDS, HSPA8, MDH2, MEP1A, MGAM, P4HB, PEPD, PGA5, PLA2G1B, PNLIP, PPIA, PRDX3, PRSS2, PRSS3, PTGR1, RBP2, SERPINB1, SI, SOD1, SOD2, TALDO1, TKT, TPI1, TSPAN8, VDAC2, VIL1
Column: 41598_2019_38725_MOESM2_ESM.xlsx-Normalized_emPAI-Chordata-Unnamed_2
Caption: Gallus gallus proteins were identified when combining all results from all segments (supplementary dataset **1**)  Supplementary dataset 1

Genes (19): ACE, ACE2, ANPEP, CELA1, CELA2A, CELA3B, CPA1, CPA2, CPA5, CTRB2, CTRC, CTRL, CTSD, GZMA, MEP1A, PEPD, PGA5, PRSS2, PRSS3
Column: 41598_2019_38725_MOESM2_ESM.xlsx-Norm_emPAI-Function-proteases-Unnamed_3
Caption: Gallus gallus proteins were identified when combining all results from all segments (supplementary dataset **1**)  Supplementary dataset 1

Genes (49): ACY1, ALB, ALDH2, ALDOB, ALPP, AMY2A, ANXA2, ASAH2, BDH2, CALR, CAT, CHIA, CUZD1, CYB5A, EEF2, EIF6, ENO1, FABP1, FABP2, FCGBP, GDI2, GOT1, GOT2, GPI, GSR, GSTA3, GSTM2, GSTO1, HPGDS, HSPA8, MDH2, MGAM, P4HB, PLA2G1B, PNLIP, PPIA, PRDX3, PTGR1, RBP2, SERPINB1, SI, SOD1, SOD2, TALDO1, TKT, TPI1, TSPAN8, VDAC2, VIL1
Column: 41598_2019_38725_MOESM2_ESM.xlsx-Norm_emPAI-Function-others-Unnamed_2
Caption: Gallus gallus proteins were identified when combining all results from all segments (supplementary dataset **1**)  Supplementary dataset 1

Paper: PMC6395701
